Source: Rummagene, which extracts columns of genes from supplementary tables. Genes are given as human symbols even where the study used another organism, and not in the table's order.

Genes (30): NRP1 CDH4 SNAI2 LPXN LEF1 CLDN4 EPCAM PDGFB WNT5A ETS1 PCDHB9 TPM1 CLDN7 STAT3 RAC2 TJP3 ROBO1 STAT5B RND3 FZD3 WNT16 EGFR WNT10B ZEB1 CDH1 TJP2 JUN TPM2 RAC3 AXL
Column: pone.0088950.s001.pdf-0-Unnamed_0
Caption: as well as components of TGFβ signaling networks (Figure 4A and Table S1 in **File S1**)  Tables S1–S8. Table S1. Relative changes in expression of FRA1 bound EMT-related genes upon FRA1 knockdown in BE CRC cells. Data represent means from 3 independent RNA-Seq experiments. Table S2. ChIP-Seq reads identified near FRA1EMT genes. Table S3. AP-1 consensus motifs identified in FRA1EMT genes. Table S4. Mean gene expression levels (log2) for the two main groups resulting from unsupervised clustering of stage B and C colorectal cancers using FRA1EMT genes. Table S5. Clinicopathological and molecular associations for FOSL1 expression levels in stage B and C CRC patients. Table S6. Clinicopathological and molecular associations for FRA1EMT signature in stage B and C CRC patients. Table S7. Univariate and multivariate Cox proportional-hazards analysis of survival for stage B and C colorectal cancer patients according to FOSL1 expression and the concordant FRA1EMT gene expression patterns. Table S8. List of qRT-PCR and ChIP primers used in this study.(PDF)  Click here for additional data file

Genes (7): FGFR2 LPXN SMAD3 AXL TGFBI EPCAM FBN1
Column: pone.0088950.s001.pdf-3-ENSG00000166949; pone.0088950.s001.pdf-3-SMAD3

Genes (7): LAMC2 PLAU TNC LAMB3 PLAUR LAMA4 TGFBR2
Column: pone.0088950.s001.pdf-4-ENSG00000166147; pone.0088950.s001.pdf-4-FBN1

Genes (8): MMP16 FN1 NRP1 SNAI2 TGFB2 MMP14 LEF1 VIM
Column: pone.0088950.s001.pdf-10-ENSG00000099250; pone.0088950.s001.pdf-10-NRP1

Genes (10): CDH1 CLDN7 ITGA6 TPM2 CDH4 TJP3 RAB25 PCDHB9 TGFBR1 RAC3
Column: pone.0088950.s001.pdf-14-ENSG00000179242; pone.0088950.s001.pdf-14-CDH4

Genes (5): WNT5A WNT10B WNT16 PDGFB SERPINE1
Column: pone.0088950.s001.pdf-17-ENSG00000100311; pone.0088950.s001.pdf-17-PDGFB

Genes (26): LAMB3 TNC ITGAV STAT3 ITGA3 FZD3 TJP3 TJP2 BMP7 CD109 RAC2 CLDN4 PDGFB SERPINE1 PLAUR SMAD3 AXL ZEB1 WNT10B EGFR EPCAM BMP4 LEF1 LAMC2 STAT5B VIM
Column: pone.0088950.s001.pdf-18-Sequence

Genes (21): STAT5B TJP3 SMAD3 CLDN4 ITGA3 MMP14 ROBO1 CDH1 PDGFB LAMC2 OCLN EPCAM STAT3 EGFR MMP16 RAC2 BMP7 AXL TGFBR2 LAMB3 FBN1
Column: pone.0088950.s001.pdf-19-MMP14

Genes (21): ETS1 BMP4 TJP2 NRP1 LAMB1 STAT5B BMP7 SNAI2 TGFBR2 CLDN4 SERPINE1 LAMB3 CDH1 TJP3 EGFR CD109 ZEB1 RAC2 PDGFB AXL SMAD3
Column: pone.0088950.s001.pdf-20-PDGFB

Genes (20): STAT5B SERPINE1 ITGB3 CLDN4 LAMC2 NRP1 LAMB3 AXL CD109 ROBO1 OCLN SNAI2 ITGBL1 PDGFB ITGA5 TJP2 ITGAV PLAU PLAUR VIM
Column: pone.0088950.s001.pdf-21-SERPINE1

Genes (13): SERPINE1 SNAI2 LAMC2 TGFBI ROBO1 FBN1 NRP1 FN1 LEF1 LPXN TNC TGFB2 VIM
Column: pone.0088950.s001.pdf-23-Unnamed_0

Genes (14): PLAU AXL ZEB1 MMP16 ITGB3 LAMA4 JUN LAMB3 ITGA2 PLAUR ETS1 TGFBR2 MMP14 STAT5B
Column: pone.0088950.s001.pdf-24-SERPINE1

Genes (18): PCDH18 ITGA6 STAT5B ITGA3 RAC2 WNT5A ITGBL1 PCDHB9 ITGAV STAT3 LAMB1 CDH4 TJP2 ITGA5 LAMC1 SMAD3 RND3 TPM1
Column: pone.0088950.s001.pdf-25-STAT5B

Genes (16): OCLN BMP4 EGFR CLDN7 RAC3 TJP3 FZD3 WNT16 TPM2 RAB25 CD109 CDH1 PDGFB BMP7 LAMA3 CLDN4
Column: pone.0088950.s001.pdf-26-EGFR

Genes (10): SNAI2 VIM TGFB2 BMP7 BMP4 AXL FN1 FOSL1 LEF1 ZEB1
Column: pone.0088950.s001.pdf-31-Gene

Genes (13): LAMC2 ZEB1 SNAI2 BMP7 BMP4 AXL FOSL1 TGFB2 FN1 ZEB2 EPCAM TGFBI VIM
Column: pone.0088950.s001.pdf-32-Gene

Paper: PMC3962334
